Source: Rummagene, which extracts columns of genes from supplementary tables. Genes are given as human symbols even where the study used another organism, and not in the table's order.

Genes (11): ANGPT1, CRP, CXCL10, HGF, ICAM1, IFNA1, IL10, IL13, IL18, IL4, IL6
Column: 41416_2020_1092_MOESM1_ESM.docx-0-Analyte
Caption: For this retrospective exploratory analysis, 40 candidate biomarkers (Supplementary Table **1**)  Supplemental Material

Genes (13): CCL2, CCL5, CXCL9, FLT1, FLT4, HAVCR1, MMP9, PGF, TEK, TIMP1, TNFRSF1B, VEGFA, VEGFD
Column: 41416_2020_1092_MOESM1_ESM.docx-0-Analyte_1
Caption: For this retrospective exploratory analysis, 40 candidate biomarkers (Supplementary Table **1**)  Supplemental Material

Genes (17): ANGPT1, CCL2, CCL5, CRP, CXCL10, CXCL9, FLT4, HAVCR1, HGF, ICAM1, IL18, PGF, TEK, TIMP1, TNFRSF1B, VEGFA, VEGFD
Column: 41416_2020_1092_MOESM1_ESM.docx-1-Marker
Caption: For this retrospective exploratory analysis, 40 candidate biomarkers (Supplementary Table **1**)  Supplemental Material

Paper: PMC7782770
